Paper: PMC9917285
Source: Rummagene, which extracts columns of genes from supplementary tables. Genes are given as human symbols even where the study used another organism, and not in the table's order.

Column: pcbi.1010863.s002.xlsx-Round_Robin_Benchmarking_Result-TF
Caption: Fig 3A and 3B and **S2 Table**  Performance metrics for 74 transcription-factor models on bulk ATAC-seq.Performance metrics generated from maxATAC prediction for each cell-type and transcription-factor pair. Results include test AUPR (chr1) for the following methods: maxATAC, TF motif scanning, TOBIAS, Leopard, and average training ChIP-seq signal.(XLSX)  Click here for additional data file
Genes (74): JUN, TBP, ATF3, MAZ, GABPA, NRF1, PKNOX1, REST, NFXL1, MXI1, GATA3, ELK1, IKZF1, SPI1, ZNF143, USF2, MNT, ZKSCAN1, MAFK, RXRA, ESRRA, RFX1, RUNX1, SREBF1, IRF3, ZEB1, ETS1, TCF7L2, YBX1, MAX, ZNF207, POU5F1, NR2F2, ZFX, EGR1, SP1, E4F1, ZNF592, TCF12, ZNF24, RFX5, CTCF, CREM, YY1, NFYA, ATF2, MEF2A, MYC, GATAD2B, TEAD4, ZNF384, CUX1, CREB1, NFIC, ATF7, JUND, TCF7, FOXA1, FOXM1, USF1, FOSL2, BHLHE40, NFE2L2, CEBPB, ELF1, FOXK2, JUNB, ZBTB33, PBX3, E2F8, SRF, ARID3A, ARNT, ZBTB40

Column: pcbi.1010863.s002.xlsx-maxATAC_vs_Leopard-Unnamed_1; pcbi.1010863.s002.xlsx-maxATAC_vs_Leopard-Unnamed_6
Genes (8): TF, CTCF, EGR1, MAX, FOXA1, GABPA, REST, JUND

Column: pcbi.1010863.s002.xlsx-AUPR_maxATAC_TOBIAS_MOODS-TF; pcbi.1010863.s002.xlsx-Prec_5_Rec_maxATAC_TOBIAS_MOODS-TF
Genes (60): TCF12, E4F1, ZEB1, IRF3, NRF1, MYC, ATF2, ESRRA, SPI1, SP1, FOXM1, USF1, FOXK2, NFYA, NFIC, MAZ, USF2, MAFK, IKZF1, TCF7, MEF2A, ZNF24, EGR1, SRF, JUND, ARID3A, REST, PKNOX1, ZNF207, ATF7, CTCF, MXI1, SREBF1, RFX5, YY1, ZNF592, ETS1, YBX1, ZBTB40, CEBPB, RXRA, JUNB, ZNF384, GATAD2B, ELF1, BHLHE40, TBP, PBX3, ZNF143, ZBTB33, MAX, CREM, ATF3, ELK1, NFXL1, CREB1, GABPA, ARNT, E2F8, CUX1

Column: pcbi.1010863.s002.xlsx-ENCODE_DREAM_comparisons-TF
Genes (7): CTCF, FOXA1, GABPA, EGR1, REST, MAX, JUND

Column: pcbi.1010863.s001.xlsx-ChIP-seq_Training_Data-tf
Caption: **S1 Table**  Training data curated for 127 transcription-factor models from GEO and ENCODE.We tabulate the sample IDs, annotations and quality control metrics of the ChIP-seq and ATAC-seq experiments, used to train the maxATAC models. In addition, we include sample IDs excluded from the maxATAC training data, due to experimental perturbation.(XLSX)  Click here for additional data file
Genes (127): SKIL, TEAD4, ELK1, ETV6, MEF2A, SREBF1, RFX1, ETS1, ESRRA, SOX6, EGR1, MAFF, NR2C1, CREM, ZZZ3, KLF5, ZSCAN29, SMAD5, FOXP1, NR2F6, ZBTB40, ZNF274, NEUROD1, ARID3A, ZKSCAN1, TBP, NFE2L2, ZBTB7A, MNT, ZNF384, ELF4, NFIC, MAZ, USF1, SRF, CEBPB, ZFX, CBX2, HES1, JUN, IRF3, ZNF282, GATA4, MBD2, BHLHE40, FOS, MYC, JUNB, RFX5, FOXK2, ZNF217, IKZF1, SPI1, NRF1, SETDB1, CUX1, YY1, BACH1, JUND, CEBPZ, ZNF207, ATF1, NR2F2, ARNT, ATF2, ZNF24, FOXM1, MXI1, ZNF687, FOXA1, USF2, GATAD2B, NFYB, ZNF569, CTCF, ZBED1, FOSL1, RXRA, NR2F1, E4F1, TCF7L2, SP1, ZHX2, ZNF143, ZBTB11, YBX1, ASH1L, SMAD1, NFXL1, STAT5A, RELA, FOSL2, GATA3, NR2C2, PKNOX1, LEF1, ATF7, PBX3, ELF1, MYBL2, MAFK, NFIA, NFATC3, CREB1, SIX5, REST, POU5F1, CEBPD, ZNF407, NANOG, E2F8, GABPA, ZEB1, KMT2A, HSF1, NKRF, RUNX1, SREBF2, NFYA, ATF3, TCF7, TCF12, MAX, MYB, ZBTB33, ZNF592, PAX8

Column: pcbi.1010863.s001.xlsx-GEO_Samples_GTE_3_CT_Pass_QC-tf
Genes (26): EGR1, JUNB, TEAD4, RXRA, ATF3, USF1, MYC, NFYA, ZFX, ZEB1, SP1, YY1, GABPA, ZNF143, RUNX1, CTCF, NR2F2, JUND, SRF, GATA3, MEF2A, REST, ELF1, ETS1, SPI1, POU5F1

Column: pcbi.1010863.s001.xlsx-GEO_Samples_GTE_3_CT_Pass_QC-HOMER_Top_Match
Genes (22): GABPA, YY1, USF2, CLOCK, TFEC, REST, ZNF76, RUNX3, FOSL2, JUND, ZNF711, SPDEF, JDP2, NFYC, CTCF, THRB, SP9, EGR4, MYC, ZEB2, SPIC, VENTX

Column: pcbi.1010863.s003.xlsx-scATAC_Performance-TF
Caption: Fig 4 and **S3 Table**  Test performance on scATAC-seq data for 193 cell type-transcription factor combinations.Results include test AUPR (chr1) for maxATAC models and TF motif scanning on scATAC-seq and maxATAC models on bulk ATAC-seq, for 193 cell type-TF combinations.(XLSX)  Click here for additional data file
Genes (73): GATAD2B, YBX1, ZNF592, E2F8, MAX, SREBF1, FOXK2, ZNF384, ELF1, NFIC, RUNX1, FOXM1, CUX1, ZNF207, ELK1, REST, GABPA, SP1, SPI1, JUN, GATA3, FOXA1, IKZF1, MYC, PKNOX1, USF2, E4F1, CREM, FOSL2, TBP, MNT, CEBPB, USF1, PBX3, JUND, ETS1, MXI1, CTCF, BHLHE40, ZNF24, EGR1, ZFX, NR2F2, SRF, ARID3A, CREB1, MAFK, NFYA, ATF3, TEAD4, ZEB1, ZKSCAN1, JUNB, IRF3, POU5F1, ZNF143, RXRA, ZBTB40, TCF7L2, ATF7, RFX5, NRF1, ESRRA, MEF2A, TCF12, ATF2, MAZ, ZBTB33, NFXL1, RFX1, YY1, ARNT, TCF7
